Paper: PMC4298296
Source: Rummagene, which extracts columns of genes from supplementary tables. Genes are given as human symbols even where the study used another organism, and not in the table's order.

Column: copd-10-145.nxml--Gene_name
Caption: **Table 2**  Basic information on candidate tSNPs and their association with COPD risk in this studyWNT7AFAM13ARNF150HHIPTMEM173PLAC9JAKMIP3EGLN2CYP2A6CYP2B6C21orf34
Genes (10): CYP2A6, CYP2B6, EGLN2, FAM13A, HHIP, JAKMIP3, PLAC9, RNF150, STING1, WNT7A
